Paper: PMC12362806
Source: Rummagene, which extracts columns of genes from supplementary tables. Genes are given as human symbols even where the study used another organism, and not in the table's order.

Column: ADVS-12-e04192-s001.docx-4-Common_name
Genes (50): ADORA2A IDH1 PSEN2 BRAF PARP10 PLK1 JAK3 KCNJ5 GRM5 F2R CSF1R PDGFRB TBXAS1 GPR142 GRK2 KNG1 AGTR2 SRC PIK3CA F9 PDE4D PFKFB3 P2RY12 DDR2 ALOX5AP PIK3CD PDE4C PDE4B SYK PLK3 PLK2 AGTR1 C5AR1 KDR CFD TGFBR1 CNR1 KCNA5 CALCRL TNNI3K ELOVL6 PLAUR PTGS2 ADORA1 PDE10A CDC7 CTSV GCK SCARB1 ADORA2B
